Source: Rummagene, which extracts columns of genes from supplementary tables. Genes are given as human symbols even where the study used another organism, and not in the table's order.

Genes (252): ACAA1, ACAA2, ACADM, ACAT1, ACAT2, ACO1, ACO2, ACOT7, ACTN1, ACTN2, ADH5, ADSL, ADSS2, AGK, AGL, AGPS, AHCY, AHCYL1, AK1, AK2, AK3, AKR1B1, ALDH1B1, ALDH2, ALDH3A2, ALDH9A1, ALDOA, ALDOC, AMPD3, APIP, ATIC, ATP5F1A, ATP5F1B, ATP5F1C, ATP5F1D, ATP5F1E, ATP5ME, ATP5MG, ATP5PD, ATP5PO, ATP6AP1, ATP6V0D1, ATP6V1A, ATP6V1B2, ATP6V1C1, ATP6V1D, ATP6V1E1, ATP6V1F, ATP6V1G1, ATP6V1H, BCAT1, BDH2, BLVRA, BLVRB, BPNT1, CAT, CBR1, CBR3, CKB, CMAS, CMPK1, COASY, COLGALT1, COMT, COX4I1, COX7A2, COXFA4, CRYL1, CS, CTPS2, CYB5R3, DCXR, DERA, DLD, DLST, DNMBP, DTYMK, DUT, ECHS1, ECI1, ECI2, ENO1, ENOPH1, EPHX2, FAH, FDPS, FTH1, G6PD, GAPDH, GBA1, GFUS, GGH, GGT5, GLO1, GLUD1, GMDS, GMPPA, GMPPB, GNPDA1, GNPDA2, GOT1, GOT2, GPAT4, GPD2, GPI, GPX7, GRHPR, GUK1, GYS1, HADH, HADHA, HADHB, HEXB, HMGCL, HMGCS1, HMOX1, HMOX2, HNMT, HPRT1, HSD17B10, HSD17B12, HSD17B4, HYI, IARS1, IARS2, IDH2, IDH3A, IDH3B, IDH3G, IDI1, IFT20, IMPA1, INPP1, ISYNA1, ITPA, IVD, LAP3, LDHA, LDHB, LIPA, LPCAT1, LPGAT1, LTA4H, LYPLA1, MAT2A, MAT2B, MBOAT7, MDH1, MDH2, ME1, ME2, MECR, MGLL, MIF, MMUT, MPST, MTHFD1, NAMPT, NANS, NDUFA5, NDUFA6, NDUFA9, NDUFB10, NDUFB4, NDUFB5, NDUFB7, NDUFS2, NDUFS7, NDUFV1, NDUFV2, NFS1, NIT2, NME1, NSDHL, NT5C2, NT5C3A, NT5E, NUDT2, NUDT5, NUDT9, OAT, PAFAH1B2, PAFAH1B3, PAICS, PANK4, PAPSS2, PDHA1, PFKL, PFKP, PGD, PGK1, PGLS, PGM1, PGM2, PGM3, PHGDH, PHPT1, PIP4K2A, PIP4K2C, PKM, PLCD1, PLOD1, PLOD3, PMM1, PMM2, PMVK, PNP, POLR2E, POLR2F, POLR2L, PPA1, PPA2, PRDX6, PRPS1, PRPS2, PSAT1, PSPH, PYCR1, PYCR3, PYGB, PYGL, QDPR, QPRT, RDH11, RND2, RND3, RRM1, RRM2B, SCD, SCP2, SDHB, SGPL1, SHMT2, SORD, SRM, SUCLA2, SUCLG2, TALDO1, TECR, TKT, TST, TUBB, TXNRD1, TXNRD2, UAP1L1, UGP2, UMPS, UQCRC2, UQCRFS1, UQCRQ, VARS1, WARS1
Column: 41598_2022_20613_MOESM1_ESM.xlsx-supplementary_table1-Supplementary_table_S1_The_raw_data_and_statistical_information_for_positive_and_negative_glioblastoma_tissues
Caption: groups in Positive and Negative were analyzed using Welch's t test (see Supplementary Table **S1**)  Supplementary Table S1

Genes (7): PHGDH, PSAT1, PSPH, SHMT1, SHMT2, SRR, VPS29
Column: 41598_2022_20613_MOESM3_ESM.xlsx-TCGA-Unnamed_0; 41598_2022_20613_MOESM3_ESM.xlsx-GSE16011-Supplementary_table_S3_The_coefficients_of_each_gene_in_the_Cox_proportional_hazard_model_in_two_cohort_studies
Caption: each gene in the model in two cohort studies were summarized in Supplementary Table **S3**  Supplementary Table S3

Paper: PMC9522918
